Gene lists read by software from the paper's tables and supplementary files (Rummagene). Names were converted to human gene symbols, whatever the organism studied; row order is not kept.

Genes (206): ACIN1, ACTL6A, ACTL6B, ADNP, AHDC1, AKAP8, ARGLU1, ARID1A, ARID1B, ARID2, BAZ1B, BCL7A, BCL7B, BCL7C, BCLAF1, BICRA, BICRAL, BRD3, BRD4, BRD7, BRD9, BUD13, BUD31, CBX1, CBX5, CCDC12, CCDC6, CDC40, CHAMP1, CHD4, CHERP, CTCF, CWC15, CWC22, DBN1, DDB1, DDX21, DDX23, DDX39A, DDX3X, DDX50, DHX15, DPF1, DPF2, EMSY, ERH, FARSA, FBL, FXR1, GATAD1, GATAD2A, GATAD2B, GTF2I, HCFC1, HDAC1, HDAC2, HMG20A, HP1BP3, HSPB1, IK, INTS1, KDM4A, KDM5A, KPNA2, MAP2, MAZ, MBD2, MBD3, MCM3, MCM7, MFAP1, MORF4L1, MORF4L2, MTA1, MTA2, MTCL2, MYEF2, MYH9, MYL12A, MYL6, NIPBL, NKX2-1, NPM1, PCNT, PDS5A, PDS5B, PHF10, PHF12, PHF14, PHF8, PLEC, PNN, POGZ, POLR2A, POLR2B, PPIG, PPIL1, PPP1CC, PRPF38A, PRPF4, PRPF6, PRPF8, PTBP3, RAD21, RAN, RBBP7, RBM22, RNF2, RNPS1, RPL10, RPL11, RPL14, RPL15, RPL17, RPL18A, RPL19, RPL23, RPL24, RPL27, RPL27A, RPL28, RPL29, RPL3, RPL34, RPL36AL, RPL4, RPL5, RPL6, RPL7A, RPL8, RPN1, RPS10, RPS11, RPS13, RPS14, RPS16, RPS17, RPS20, RPS23, RPS27, RPS3, RPS3A, RPS4X, RPS8, RSF1, SAFB2, SAP18, SART1, SERBP1, SF1, SF3B1, SF3B5, SF3B6, SIN3A, SIN3B, SLTM, SMARCA2, SMARCA4, SMARCA5, SMARCB1, SMARCC1, SMARCC2, SMARCD1, SMARCD2, SMARCD3, SMARCE1, SNRNP200, SNRNP40, SNW1, SON, SRP14, SRP9, SRRT, SRSF4, SRSF5, SRSF9, SS18, SS18L1, STAU1, SUGP2, TCF20, THRAP3, TPX2, U2SURP, UHRF1, VEZF1, VGF, WBP11, WDR5, XRN2, YLPM1, YTHDC1, ZBTB3, ZBTB35, ZBTB7B, ZC3H11A, ZC3H14, ZFR, ZMAT2, ZMYM3, ZMYM4, ZMYND8, ZNF592, ZNF638, ZNF687, ZNF691
Column: 41467_2020_19328_MOESM10_ESM.xlsx-Sheet1-Unnamed_1
Caption: were proteins involved in chromatin regulation or DNA repair (Fig. 4a, b, Supplementary Data **7**)  Supplementary Data 7

Genes (28): ACTL6A, ACTL6B, ARID1A, ARID1B, ARID2, BCL11A, BCL11B, BCL7A, BCL7B, BCL7C, BRD7, BRD9, DPF1, DPF2, DPF3, PBRM1, PHF10, SMARCA2, SMARCA4, SMARCB1, SMARCC1, SMARCC2, SMARCD1, SMARCD2, SMARCD3, SMARCE1, SS18, SS18L1
Column: 41467_2020_19328_MOESM6_ESM.xls-swi-snf_genes_indel_freq_noH-gene_symbol; 41467_2020_19328_MOESM5_ESM.xls-swi-snf_genes_snvs_missense_non-gene_symbol; 41467_2020_19328_MOESM4_ESM.xls-Statistics_for_CNA_and_LOH_-_SW-gene_symbol; 41467_2020_19328_MOESM7_ESM.xls-swisnf_modules_info_with_expr_a-GeneName
Caption: including 56 CRPC-NE cases (Fig. 1a, Supplementary Data 1, Supplementary Data 2, Supplementary Data **3**)  Supplementary Data 3

Genes (618): ACAT1, ACIN1, ACTB, ACTC1, ACTL6A, ACTL6B, ACTN4, ADAR, ADNP, AHDC1, AKAP17A, AKAP8, AKAP8L, ALB, ALYREF, AP2A1, AP2A2, AP2B1, AP2M1, API5, APRT, AQR, ARF1, ARGLU1, ARID1A, ARID1B, ARID2, ASNS, ASPH, ATP1A1, ATP5F1A, BAG2, BAZ1B, BAZ2A, BCAS2, BCL7A, BCL7B, BCL7C, BCLAF1, BICRA, BICRAL, BOP1, BRD2, BRD3, BRD4, BRD7, BRD9, BUD13, BUD31, C19orf53, C1orf35, C5orf24, CAAP1, CACTIN, CALR, CAP1, CAPRIN1, CBX1, CBX3, CBX5, CCAR1, CCDC12, CCDC6, CCDC86, CCT2, CCT4, CCT5, CCT6A, CCT7, CD2BP2, CDC40, CDC5L, CFL1, CHAMP1, CHD4, CHERP, CHTOP, CIRBP, CKB, CLASRP, CLTA, CLTC, COIL, CORO2A, CP, CPSF7, CRNKL1, CSE1L, CST1, CTCF, CTNNBL1, CWC15, CWC22, DAZAP1, DBN1, DDB1, DDX17, DDX21, DDX23, DDX24, DDX39A, DDX39B, DDX3X, DDX41, DDX46, DDX5, DDX50, DDX54, DDX56, DEK, DHX15, DHX16, DHX8, DHX9, DIDO1, DNAJA1, DNAJA3, DNM2, DOCK7, DPF1, DPF2, DSG1, DSG2, DYNC1H1, DYNLL1, EBNA1BP2, EDC4, EDF1, EEF1A1, EEF1D, EEF1G, EEF2, EFTUD2, EIF2S3, EIF3A, EIF3I, EIF4A1, EIF4A3, EIF4G1, EIF6, ELAVL1, EMSY, ENO1, EPHX1, EPPK1, EPRS1, ERH, ESS2, ETFA, EWSR1, EZR, FAM120A, FARSA, FARSB, FASN, FAU, FBL, FIP1L1, FLG2, FMR1, FNBP4, FRG1, FTSJ3, FUBP1, FUBP3, FUS, FXR1, FXR2, FYTTD1, GANAB, GAPDH, GATAD1, GATAD2A, GATAD2B, GFPT1, GNL3, GPATCH8, GRN, GTF2I, GTPBP4, H1-0, H1-10, H1-2, H1-4, H1-5, H2AC14, H2AC20, H2AC6, H2AZ2, H2BC14, H3-3A, H3C1, H4C1, HBA1, HCFC1, HDAC1, HDAC2, HMG20A, HMGA1, HMGB2, HMGB3, HMGN2, HMGN4, HNRNPA0, HNRNPA1, HNRNPA2B1, HNRNPA3, HNRNPAB, HNRNPC, HNRNPD, HNRNPDL, HNRNPF, HNRNPH1, HNRNPH2, HNRNPH3, HNRNPK, HNRNPL, HNRNPM, HNRNPR, HNRNPU, HNRNPUL2, HOXB13, HP, HP1BP3, HRNR, HSP90AA1, HSP90AB1, HSP90B1, HSPA1B, HSPA5, HSPA8, HSPA9, HSPB1, HSPD1, IDH1, IK, ILF2, ILF3, INTS1, INTS13, INTS3, ISY1, JUP, KDM4A, KDM5A, KHDRBS1, KHSRP, KIFC1, KPNA2, KPNB1, KPRP, LBR, LMNA, LMNB1, LMNB2, LONP1, LRRC59, LUC7L3, MACROH2A1, MAP1B, MAP2, MATR3, MAZ, MBD2, MBD3, MCM2, MCM3, MCM4, MCM6, MCM7, MDC1, MDH2, MDK, MFAP1, MGA, MLF2, MLLT10, MORF4L1, MORF4L2, MPHOSPH8, MTA1, MTA2, MTA3, MTCL2, MTDH, MTHFD1, MYBBP1A, MYEF2, MYH9, MYL12A, MYL6, NCBP3, NCOA5, NDRG1, NEXMIF, NFIX, NIPBL, NKAP, NKX2-1, NOLC1, NONO, NOP2, NOP56, NOP58, NPM1, NSF, NUCLEOLIN, NUDT21, NUMA1, OGT, P4HB, PA2G4, PABPC1, PABPN1, PARP1, PAXBP1, PBRM1, PCBP1, PCBP2, PCNA, PCNT, PDIA3, PDIA4, PDIA6, PDS5A, PDS5B, PELP1, PES1, PHF10, PHF12, PHF14, PHF5A, PHF8, PHGDH, PKM, PLEC, PLRG1, PNN, POGZ, POLDIP3, POLR2A, POLR2B, POLR2H, POLR2I, PPIA, PPIE, PPIG, PPIH, PPIL1, PPP1CC, PQBP1, PRDX1, PRDX2, PRDX6, PRKDC, PRP4K, PRPF19, PRPF3, PRPF31, PRPF38A, PRPF4, PRPF40A, PRPF6, PRPF8, PRPS1, PSIP1, PSMD11, PSPC1, PTBP1, PTBP3, PTMA, PUF60, RAD21, RALY, RAN, RBBP4, RBBP7, RBM10, RBM14, RBM15, RBM15B, RBM17, RBM22, RBM25, RBM3, RBM39, RBM4, RBMX, RCC1, RCC2, RCOR3, RFX1, RNF2, RNPS1, RPF2, RPL10, RPL10A, RPL11, RPL12, RPL13, RPL13A, RPL14, RPL15, RPL17, RPL18, RPL18A, RPL19, RPL21, RPL22, RPL23, RPL23A, RPL24, RPL26, RPL27, RPL27A, RPL28, RPL29, RPL3, RPL30, RPL31, RPL32, RPL34, RPL35, RPL35A, RPL36AL, RPL37A, RPL38, RPL4, RPL5, RPL6, RPL7, RPL7A, RPL8, RPLP0, RPLP1, RPLP2, RPN1, RPRD2, RPS10, RPS11, RPS12, RPS13, RPS14, RPS15A, RPS16, RPS17, RPS18, RPS19, RPS2, RPS20, RPS21, RPS23, RPS24, RPS25, RPS26, RPS27, RPS27A, RPS28, RPS3, RPS3A, RPS4X, RPS5, RPS7, RPS8, RPSA, RRP12, RRS1, RSF1, RSL1D1, RSRC1, RUVBL1, RUVBL2, SACK1H, SAFB, SAFB2, SAP18, SARNP, SART1, SCAF1, SEPTIN11, SEPTIN7, SEPTIN9, SERBP1, SF1, SF3A1, SF3A2, SF3A3, SF3B1, SF3B2, SF3B3, SF3B4, SF3B5, SF3B6, SFPQ, SIN3A, SIN3B, SLC25A5, SLTM, SLU7, SMARCA2, SMARCA4, SMARCA5, SMARCB1, SMARCC1, SMARCC2, SMARCD1, SMARCD2, SMARCD3, SMARCE1, SMC1A, SMC3, SMU1, SND1, SNRNP200, SNRNP40, SNRNP70, SNRPA1, SNRPC, SNRPD1, SNRPD2, SNRPD3, SNRPE, SNRPF, SNRPG, SNRPN, SNU13, SNW1, SON, SPTAN1, SRP14, SRP9, SRRM2, SRRT, SRSF1, SRSF10, SRSF2, SRSF3, SRSF4, SRSF5, SRSF6, SRSF7, SRSF9, SS18, SS18L1, STAU1, SUGP2, SURF6, SYF2, SYNCRIP, TAF4, TARDBP, TCF20, TCP1, TFAM, TFIP11, THOC1, THOC2, THOC6, THRAP3, TKT, TMPO, TOP1, TPM3, TPX2, TRA2A, TRA2B, TRERF1, TRIM28, TRIR, TSPYL1, TUBA1B, TUBA1C, TUBB, TUBB2B, TUBB4B, U2AF1, U2AF2, U2SURP, UBL5, UHRF1, USP14, USP39, VARS1, VDAC2, VEZF1, VGF, WBP11, WDR5, WTAP, XAB2, XRCC5, XRCC6, XRN2, YBX1, YLPM1, YTHDC1, YWHAZ, ZBTB2, ZBTB3, ZBTB35, ZBTB40, ZBTB7B, ZC3H11A, ZC3H13, ZC3H14, ZC3H18, ZFR, ZMAT2, ZMYM3, ZMYM4, ZMYND8, ZNF318, ZNF326, ZNF346, ZNF592, ZNF638, ZNF687, ZNF691
Column: 41467_2020_19328_MOESM11_ESM.xlsx-20191030_AA_iTop3Summary-GN
Caption: in chromatin regulation or DNA repair (Fig. 4a, b, Supplementary Data 7, Supplementary Data **8**)  Supplementary Data 8

Genes (1327): AATF, ABCF1, ABCF2, ABT1, ACIN1, ACSL3, ACTB, ACTC1, ACTL6A, ACTL6B, ACTN1, ACTN4, ACTR2, ACTR3, ADAR, ADNP, AFF3, AFF4, AFG2A, AGO2, AHCTF1, AHDC1, AHNAK, AIFM1, AKAP17A, AKAP8, AKAP8L, ALB, ALDH18A1, ALDH9A1, ALDOA, ALKBH5, ALOX12B, ALYREF, AMY1A, ANXA1, ANXA2, AP2A1, AP2A2, AP2B1, AP2M1, API5, APOBEC3B, APOD, APOOL, AQR, AR, ARG1, ARGLU1, ARHGEF2, ARID1A, ARID1B, ARID2, ARPC2, ARPC4, ASAH1, ASF1A, ATAD3A, ATP1A1, ATP5F1A, ATP5F1B, ATP5ME, ATP5PO, ATRX, ATXN2L, AURKB, AZGP1, BAG2, BAIAP2L1, BAZ1A, BAZ1B, BAZ2A, BCAS2, BCL6, BCL7A, BCL7B, BCL7C, BCLAF1, BHLHA15, BICRA, BICRAL, BLMH, BMS1, BOD1L1, BOP1, BPTF, BRD2, BRD4, BRD7, BRD8, BRD9, BRI3BP, BRIX1, BRPF1, BSCL2, BUB3, BUD13, BUD31, BYSL, C11orf98, C16orf89, C19orf47, C1QBP, C1orf116, C1orf174, C1orf35, C8orf33, CAAP1, CALD1, CALML3, CALML5, CAMK2D, CAPN1, CAPRIN1, CAPZA1, CAPZB, CASP14, CASZ1, CAT, CBLL1, CBX1, CBX3, CBX4, CBX5, CBX6, CBX8, CCAR1, CCAR2, CCDC12, CCDC137, CCDC59, CCDC86, CCDC9B, CCNT1, CCNT2, CD2BP2, CDC27, CDC40, CDC5L, CDC73, CDK11A, CDK13, CDK9, CDKN2AIP, CDSN, CDYL2, CEBPZ, CENPB, CEP290, CFAP20, CFL2, CGGBP1, CHAF1A, CHAF1B, CHAMP1, CHCHD3, CHD2, CHD3, CHD4, CHD8, CHERP, CHLSN, CHMP1A, CHMP2B, CHMP4A, CHMP4B, CHTF8, CHTOP, CIRBP, CISD3, CKAP2, CKAP4, CKMT1A, CLK3, CLP1, CLPX, CLTC, CMAS, CMSS1, CNBP, CNOT12, CNP, COIL, COL1A1, COL1A2, COX6C, COX7A2, COXFA4, CPA4, CPNE3, CPSF1, CPSF2, CPSF3, CPSF4, CPSF6, CPSF7, CRIP2, CRNKL1, CRNN, CSDE1, CSNK1A1, CSNK1D, CSNK2B, CSRP1, CSRP2, CST6, CSTA, CSTF1, CSTF2, CSTF3, CTCF, CTNNA1, CTNNB1, CTNNBL1, CTNND1, CTR9, CTSA, CTSD, CTSH, CTTN, CUX1, CWC15, CWC22, DBF4B, DBN1, DBT, DCAF13, DCD, DDB1, DDX1, DDX10, DDX17, DDX18, DDX21, DDX23, DDX24, DDX27, DDX28, DDX31, DDX39A, DDX39B, DDX3X, DDX3Y, DDX41, DDX42, DDX46, DDX47, DDX5, DDX50, DDX54, DDX56, DEK, DGCR6, DHCR24, DHX15, DHX16, DHX30, DHX36, DHX37, DHX8, DHX9, DIDO1, DIMT1, DKC1, DLAT, DLGAP5, DMAP1, DMXL2, DNAJA1, DNAJA2, DNAJA3, DNAJC10, DNAJC9, DNLZ, DNMT1, DNTTIP1, DNTTIP2, DOCK7, DOT1L, DPF1, DPF2, DPF3, DRG1, DSC1, DSG1, DSP, DSTN, DYNLL1, DYNLL2, EBNA1BP2, ECM1, EDIL3, EEF1A1, EEF1D, EEF1G, EEF2, EFTUD2, EHMT1, EHMT2, EIF2AK2, EIF2S2, EIF2S3, EIF3A, EIF3B, EIF3G, EIF3H, EIF3I, EIF4A1, EIF4A3, EIF4B, EIF4G1, EIF6, ELAVL1, ELOA, ELOB, ELOC, EMD, EMG1, EMSY, ENAH, ENO1, EPB41L4B, EPN3, EPPK1, EPRS1, ERC1, ERH, EWSR1, EXOSC1, EXOSC10, EXOSC2, EXOSC3, EXOSC4, EXOSC6, EXOSC7, EXOSC8, EXOSC9, FABP3, FABP5, FAF2, FAM120A, FAM120C, FAM76A, FAM76B, FARSA, FASN, FAU, FBL, FBXL6, FCF1, FECH, FIP1L1, FLG, FLG2, FMR1, FN1, FNBP4, FOXA1, FRG1, FSAF1, FTSJ3, FUBP3, FUS, FXR1, FXR2, FYTTD1, G3BP2, GAPDH, GAR1, GATA2, GATA6, GATAD2A, GATAD2B, GBA1, GDF15, GGCT, GGH, GIGYF2, GLIPR2, GLRX, GLYR1, GNL2, GNL3, GNL3L, GOLGA2, GOLGA3, GPANK1, GPKOW, GRHL2, GRWD1, GSDMA, GSN, GTF2I, GTF3C1, GTF3C2, GTF3C3, GTPBP4, GTPBP6, GULP1, GZF1, H1-10, H1-2, H1-5, H2AZ2, H2BC26, H2BC5, H3-4, H4C1, HADHA, HADHB, HAL, HBA1, HBB, HCFC1, HDAC1, HDAC2, HDGFL2, HEATR1, HIRA, HNRNPA0, HNRNPA1, HNRNPA2B1, HNRNPA3, HNRNPAB, HNRNPC, HNRNPCL4, HNRNPD, HNRNPDL, HNRNPF, HNRNPH1, HNRNPH2, HNRNPH3, HNRNPK, HNRNPL, HNRNPLL, HNRNPM, HNRNPR, HNRNPU, HNRNPUL1, HNRNPUL2, HOXB13, HP1BP3, HRNR, HSD17B4, HSP90AB1, HSPA1A, HSPA5, HSPA8, HSPA9, HSPB1, HSPD1, IAH1, IGLL5, IK, ILF2, ILF3, IMMT, IMP3, IMPA2, INTS1, INTS12, INTS13, INTS14, INTS3, INTS4, ISY1, IVNS1ABP, IWS1, JUN, JUNB, JUP, KAT2A, KAT6A, KAT7, KCTD10, KCTD18, KDM1A, KHDRBS1, KHSRP, KIF20A, KIF22, KIF2A, KIF2C, KIF5B, KIFC1, KLF10, KMT2A, KNOP1, KPLCE, KPNA1, KPNA2, KPNA3, KPNA4, KPNA6, KPNB1, KPRP, KRI1, KRR1, KRT1, KRT10, KRT14, KRT15, KRT16, KRT17, KRT18, KRT19, KRT2, KRT23, KRT27, KRT3, KRT31, KRT32, KRT33A, KRT33B, KRT35, KRT36, KRT4, KRT5, KRT6A, KRT71, KRT76, KRT77, KRT78, KRT79, KRT8, KRT80, KRT82, KRT83, KRT85, KRT9, LACTB, LAD1, LARP1, LARP4, LARP7, LAS1L, LCN1, LCOR, LDHA, LEO1, LETM1, LGALS7, LIG3, LIMA1, LIMCH1, LLPH, LMNA, LMNB1, LMNB2, LRRC59, LRRFIP2, LSG1, LSM12, LSM14A, LSM2, LSM3, LSM7, LSM8, LTF, LUC7L, LUC7L2, LUC7L3, LY6D, LYAR, LYZ, MACROH2A1, MACROH2A2, MAGI1, MAGOHB, MAK16, MAP1B, MAP2, MAP4, MAP7, MAP7D1, MARK2, MATR3, MAZ, MBD1, MBD2, MBD3, MBD4, MCM3, MCM4, MCM5, MCM7, MDC1, ME1, MEAF6, MECP2, MED1, MED4, MEN1, MEPCE, METTL14, METTL3, MFAP1, MIDEAS, MIS18A, MLF2, MLLT1, MORC2, MORF4L1, MORF4L2, MPHOSPH10, MPHOSPH6, MPHOSPH8, MRE11, MRPL12, MRPL14, MRPL16, MRPL22, MRPL41, MRPS14, MRPS16, MRPS17, MRPS18A, MRPS18B, MRPS21, MRPS22, MRPS26, MRPS27, MRPS7, MRTO4, MSH6, MTA1, MTA2, MTDH, MTREX, MYBBP1A, MYEF2, MYH10, MYH14, MYH9, MYL12B, MYL6, MYO18A, MYO1B, MYO1C, MYO1D, MYO6, NAT10, NCBP1, NCBP2, NCBP3, NCOA5, NDUFA10, NDUFB10, NFIC, NFIX, NGDN, NHP2, NIFK, NIP7, NIPBL, NKAP, NKRF, NKTR, NKX2-1, NKX3-1, NLE1, NME1, NME3, NOC2L, NOC3L, NOC4L, NOL10, NOL11, NOL12, NOL6, NOL7, NOL9, NOM1, NONO, NOP14, NOP16, NOP2, NOP53, NOP56, NOP58, NOP9, NOSIP, NPLOC4, NPM1, NPM3, NSA2, NSD1, NSD2, NSD3, NSMCE1, NSMCE3, NSMCE4A, NSRP1, NSUN2, NSUN4, NSUN5, NT5DC2, NTPCR, NUCLEOLIN, NUDT21, NUFIP2, NUMA1, NUMB, NUP133, NUP35, NUP93, NUSAP1, NVL, OGT, P3H1, P4HA1, PABPC1, PABPN1, PAF1, PAK1IP1, PARP1, PAWR, PAXBP1, PBRM1, PCBP1, PCBP2, PCF11, PCID2, PCNT, PDCD11, PDCD7, PDF, PDHA1, PDHB, PDHX, PDS5B, PEG3, PELO, PELP1, PES1, PFN2, PGAM5, PHB2, PHC2, PHC3, PHF10, PHF12, PHF14, PHF2, PHF3, PHF5A, PHF8, PHIP, PHRF1, PICALM, PIGR, PIMREG, PKM, PKP1, PKP3, PLEC, PLRG1, PNN, POF1B, POGZ, POLDIP3, POLR1G, POLR2A, POLR2B, POLR2C, POLR2D, POLR2E, POLR2F, POLR2G, POLR2H, POLR2I, POLR2J3, POLR2L, POM121C, POP1, POP4, POP7, PPAN, PPHLN1, PPIA, PPIB, PPIE, PPIG, PPIH, PPIL1, PPIL2, PPIL4, PPP1CA, PPP1CB, PPP1CC, PPP1R10, PPP1R9B, PQBP1, PRC1, PRDX1, PRDX2, PRDX4, PRKDC, PRMT1, PRP4K, PRPF19, PRPF3, PRPF31, PRPF38A, PRPF38B, PRPF4, PRPF40A, PRPF6, PRPF8, PRR36, PRRC2C, PRSS3, PSIP1, PSMA1, PSMA3, PSMA4, PSMA5, PSMA6, PSMA7, PSMB1, PSMB4, PSMB5, PSMB6, PSMC5, PSPC1, PSRC1, PTBP1, PTBP3, PTGES3, PUF60, PUM1, PUM3, PURB, PWP1, PWP2, RAB11FIP5, RAB15, RACGAP1, RACK1, RAD21, RAD50, RAI1, RALY, RAN, RANBP2, RANGAP1, RAVER1, RBBP4, RBBP5, RBBP6, RBBP7, RBIS, RBM10, RBM12B, RBM14, RBM15, RBM15B, RBM17, RBM22, RBM25, RBM27, RBM28, RBM33, RBM34, RBM39, RBM4, RBM42, RBM5, RBM6, RBM7, RBM8A, RBMX, RBMX2, RBMXL1, RCC1, RCC2, RCL1, RCOR1, RCOR3, RECQL, RECQL5, REPIN1, REST, REXO1, REXO4, RFC1, RFC2, RFC3, RFC4, RFC5, RFX7, RIF1, RING1, RIOX1, RNF169, RNF20, RNF40, RNPC3, RNPS1, RPF1, RPF2, RPL10, RPL10A, RPL11, RPL12, RPL13, RPL13A, RPL14, RPL15, RPL17, RPL18, RPL18A, RPL19, RPL21, RPL22, RPL22L1, RPL23, RPL23A, RPL24, RPL26, RPL27, RPL27A, RPL28, RPL29, RPL3, RPL30, RPL31, RPL32, RPL34, RPL35, RPL35A, RPL36, RPL36A, RPL37A, RPL38, RPL4, RPL5, RPL6, RPL7, RPL7A, RPL7L1, RPL8, RPL9, RPLP0, RPLP2, RPN1, RPP30, RPRD1A, RPRD1B, RPRD2, RPS10, RPS11, RPS12, RPS13, RPS14, RPS15, RPS15A, RPS16, RPS17, RPS18, RPS19, RPS19BP1, RPS2, RPS20, RPS23, RPS24, RPS25, RPS27, RPS27A, RPS28, RPS29, RPS3, RPS3A, RPS4X, RPS5, RPS6, RPS7, RPS8, RPS9, RPSA, RRBP1, RRP1, RRP12, RRP15, RRP1B, RRP36, RRP7A, RRP8, RRP9, RRS1, RSF1, RSL1D1, RSL24D1, RSRC2, RTCB, RTRAF, RUVBL1, RUVBL2, S100A11, S100A14, S100A7, S100A8, S100A9, S100P, SAFB, SAFB2, SAP130, SAP18, SAP30BP, SARNP, SART1, SBSN, SCAF1, SCAF11, SCAF4, SCAF8, SCAI, SCGB1D2, SCMH1, SCML2, SDAD1, SEC13, SEC16A, SEC23B, SEC24C, SEC61A1, SENP3, SERBP1, SERPINA12, SERPINB12, SERPINB3, SERPINB5, SERPINB7, SETD2, SETX, SF1, SF3A1, SF3A2, SF3A3, SF3B1, SF3B2, SF3B3, SF3B4, SF3B5, SF3B6, SFN, SFPQ, SFSWAP, SGPL1, SIN3A, SIN3B, SKIC8, SKP1, SLAIN2, SLC25A11, SLC25A3, SLC25A4, SLC25A5, SLTM, SLU7, SLX9, SMAD3, SMARCA1, SMARCA2, SMARCA4, SMARCA5, SMARCB1, SMARCC1, SMARCC2, SMARCD1, SMARCD2, SMARCD3, SMARCE1, SMC1A, SMC3, SMC6, SMCHD1, SMNDC1, SMR3B, SMU1, SND1, SNIP1, SNRNP200, SNRNP40, SNRNP48, SNRNP70, SNRPA, SNRPA1, SNRPB2, SNRPC, SNRPD1, SNRPD2, SNRPD3, SNRPE, SNRPF, SNRPG, SNRPN, SNU13, SNW1, SON, SP110, SP2, SPATS2L, SPECC1, SPEN, SPOP, SPOUT1, SPTAN1, SPTBN1, SPTBN2, SPTY2D1, SREK1, SRFBP1, SRP14, SRP68, SRP9, SRPK1, SRPK2, SRPRB, SRRM1, SRRM2, SRRT, SRSF1, SRSF10, SRSF3, SRSF4, SRSF5, SRSF6, SRSF7, SRSF8, SRSF9, SS18, SS18L1, SSR1, SSRP1, STAU1, STAU2, STOML2, STRAP, STRBP, SUGP1, SUGP2, SUPT16H, SUPT4H1, SUPT5H, SUPT6H, SUPT7L, SURF6, SUZ12, SYMPK, SYNCRIP, TAF15, TAF4, TAF6, TALDO1, TARDBP, TASOR, TASOR2, TBL1XR1, TBL2, TBL3, TCEA1, TCERG1, TCF20, TCOF1, TENT4B, TERF2, TERF2IP, TEX10, TF, TFAM, TFG, TFIP11, TGM1, TGM3, THOC1, THOC2, THOC3, THOC5, THOC6, THOC7, THRAP3, TIAL1, TIMM50, TJP1, TJP2, TKT, TM7SF3, TMOD3, TMPO, TOMM20, TOP1, TOP2A, TOP2B, TOX4, TPI1, TPM3, TPR, TPX2, TRA2A, TRA2B, TRIM21, TRIM25, TRIM27, TRIM28, TRIP12, TRIR, TRMT112, TRMT1L, TRRAP, TSLIG3B, TSPYL1, TTN, TUBA1A, TUBA1C, TUBB, TUBB4B, TUFM, TXN, TXNL4A, U2AF2, U2SURP, UBL5, UBTF, UFD1, UHRF1, UPF3B, UQCC5, USP39, USP7, UTP11, UTP14A, UTP15, UTP18, UTP20, UTP3, UTP4, UTP6, VCL, VCP, VDAC2, VEZF1, VIM, VIRMA, WBP11, WBP4, WDR12, WDR18, WDR3, WDR33, WDR36, WDR43, WDR46, WDR5, WDR55, WDR7, WDR70, WDR74, WDR75, WDR82, WIZ, WTAP, WWP2, XAB2, XRCC5, XRCC6, XRN2, YEATS4, YLPM1, YTHDC1, YTHDF2, YWHAE, YWHAG, YWHAQ, YWHAZ, YY1, ZBTB10, ZBTB11, ZBTB4, ZC2HC1A, ZC3H11A, ZC3H13, ZC3H14, ZC3H18, ZC3H4, ZC3H6, ZC3HAV1, ZCCHC10, ZCCHC17, ZCCHC8, ZFHX4, ZFP62, ZFP91, ZFR, ZFY, ZMAT2, ZMYM2, ZMYM3, ZMYM4, ZMYND11, ZMYND8, ZNF146, ZNF148, ZNF207, ZNF211, ZNF217, ZNF280C, ZNF292, ZNF318, ZNF32, ZNF326, ZNF346, ZNF362, ZNF48, ZNF512, ZNF512B, ZNF580, ZNF593, ZNF597, ZNF598, ZNF638, ZNF652, ZNF687, ZNF740, ZNF768, ZNF800, ZNFX1
Column: 41467_2020_19328_MOESM12_ESM.xlsx-LnCp-H660_H10-Light_IgG-Heavy_1-Gene_name; 41467_2020_19328_MOESM12_ESM.xlsx-analysis-Gene_name
Caption: found similar results for BAF53B, BAF45B, NKX2.1, and HOXB13 (Supplementary Fig. 26, Supplementary Data **9**)  Supplementary Data 9

Genes (16): ACTL6A, ACTL6B, ARID1B, ARID2, DPF2, DPF3, PBRM1, PHF10, SMARCA2, SMARCA4, SMARCB1, SMARCC1, SMARCC2, SMARCD1, SMARCE1, SS18L1
Column: 41467_2020_19328_MOESM7_ESM.xls-swisnf_modules_info_with_expr_a-Alias
Caption: SWI/SNF subunits by examining RNA-seq data of 572 unique PCa patients, including 20 CRPC-NE cases**4**  Supplementary Data 4

Paper: PMC7642293
